Gene lists read by software from the paper's tables and supplementary files (Rummagene). Names were converted to human gene symbols, whatever the organism studied; row order is not kept.

Genes (16): SFRP1 ANGPT2 SLC2A1 CDH17 TFF1 CDX2 ANGPT1 CA9 SERPINA1 TGFB1 TP53 MMP7 MMP9 TNC CLDN18 EGFR
Column: cancers-12-02817.nxml--Tumor_Biomarker
Caption: 17 or higher (similar to TASC score described by van Oosten et al. [32]). **Table 2**  TASC-T scoring of 16 selected biomarkers validated in ≥2 studiesANGPT1ANGPT2CA9CDH17CDX2CLDN18EGFRMMP7MMP9SERPINA1SFRP1SLC2A1TFF1TGFB1TNCTP53

Paper: PMC7601719
